Paper: PMC3573975
Source: Rummagene, which extracts columns of genes from supplementary tables. Genes are given as human symbols even where the study used another organism, and not in the table's order.

Column: 1757-2215-6-9.nxml--Marker
Caption: performed to determine expression of epithelial membrane antigen (EMA), Pan-cytokeatin, vimentin (VIM), PCNA, P53, CA**1**  Immunohistochemical markers of heterotransplanted tumor cells from ascites of the sixth generationCA125EMAPan-cytokeratinVIMPCNAP53MMP-2
Genes (5): MUC16 VIM TP53 MMP2 PCNA
